Paper: PMC9248881
Source: Rummagene, which extracts columns of genes from supplementary tables. Genes are given as human symbols even where the study used another organism, and not in the table's order.

Column: supp_gr.272203.120_Supplemental_Table_S4.xlsx-Occupancy_expression-Table_Pearson_s_correlation_between_predicted_TF_occupancy_and_TF_expression
Caption: Supplemental Material
Genes (72): AR ATF1 BACH1 BATF BHLHE40 CEBPB CREB1 CTCF E2F1 E2F4 E2F6 EBF1 EGR1 ELF1 ELK1 ELK4 ESR1 ESRRA ETS1 FOS FOSL1 FOSL2 FOXA1 FOXA2 GABPA GATA1 GATA2 HNF4A HNF4G IRF4 JUN JUND MAFF MAFK MAX MEF2A MYC NFE2 NFIC NFYA NFYB NR2C2 NR2F2 NRF1 PAX5 POU2F2 POU5F1 PRDM1 REST RFX5 RXRA SP1 SP2 SP4 SRF STAT1 STAT3 STAT5A TAL1 TCF12 TCF3 TCF7L2 TF TFAP2A TFAP2C THAP1 USF1 USF2 YY1 ZBTB33 ZEB1 ZNF143
